Paper: PMC7894004
Source: Rummagene, which extracts columns of genes from supplementary tables. Genes are given as human symbols even where the study used another organism, and not in the table's order.

Column: CAS-112-932.nxml--PANC1_vs_Atoh1
Caption: Because Atoh1‐expressing tumors in Panc1 cells, but not CDX**2**  Comprehensive gene expression of Atoh1‐expressing tumors was evaluated by microarray analysisPANC1Gene nameTFF3AGTCEACAM5CLRN3CEACAM6TTRREG4AGR2FMODMYOCLGALS4LINC00261HEPACAM2TSPAN8FXYD3PEG10GPA33PHGR1INSM1PRR15LAGR3
Genes (20): AGR2 AGR3 AGT CEACAM5 CEACAM6 CLRN3 FMOD FXYD3 GPA33 HEPACAM2 INSM1 LGALS4 MYOC PEG10 PHGR1 PRR15L REG4 TFF3 TSPAN8 TTR

Column: CAS-112-932-s004.docx-0-
Caption: Table S2  Click here for additional data file
Genes (8): CA2 CDX2 GPA33 HDAC6 MUC2 PDX1 SOX9 TFF3

Column: CAS-112-932-s005.xlsx-TableS3-Table_S3
Caption: Several genes that were markedly upregulated in Atoh1‐expressing tumors were extracted (Tables 2 and **S3**)  Table S3  Click here for additional data file
Genes (76): AGR2 AGR3 AGT ALOX5 ANXA13 ATOH1 B3GNT3 B3GNT6 BCAS1 BDKRB2 BST2 CAPN9 CDH1 CDH17 CEACAM3 CEACAM5 CEACAM6 CLIC5 CLRN3 CNGA3 CYP3A5 DDC DEFA6 DHRS9 DSCAML1 EHF ELF3 FABP1 FCGBP FMOD FXYD3 GBP3 GPA33 GUCA2B HEPACAM2 HMGCS2 HNF1A HPN IHH INSM1 JPH1 KRT6B LGALS4 MFAP4 MUC13 MYOC OAS1 PARM1 PEG10 PHGR1 POF1B PPARG PRR15L PTGDR2 REG4 S100P SBSPON SERPINA1 SGCE SIDT1 SLC6A7 SLCO2B1 SOD3 ST6GALNAC1 SVOP TFF1 TFF2 TFF3 TM4SF5 TMEM45B TNFSF10 TPH1 TSPAN8 TTR VIL1 VIPR1
